Paper: PMC4932457
Source: Rummagene, which extracts columns of genes from supplementary tables. Genes are given as human symbols even where the study used another organism, and not in the table's order.

Column: FEB4-6-774-s007.xlsx-Table_S4-Table_S7_OMIM_diseases_information_of_83_lung_specific_genes
Caption: Table S7. OMIM disease information of 83 lung‐specific genes  Click here for additional data file
Genes (6): SCGB1A1, ID1, SCGB3A2, SLC34A2, SFTPC, SFTPB

Column: FEB4-6-774-s005.xlsx-Sheet4-Table_S5_Function_annotation_table_of_83_lung_specific_genes; FEB4-6-774-s005.xlsx-Sheet4-Unnamed_1; FEB4-6-774-s004.xlsx-Sheet1-Table_S4_The_relationships_between_lung_associated_diseases_and_83_lung_specific_genes_in_PubMatrix; FEB4-6-774-s002.xlsx-Table_S1-Table_S2_83_lung_specifc_genes; FEB4-6-774-s002.xlsx-Table_S1-Unnamed_1
Caption: Table S5. Function annotation table of 83 lung‐specific genes  Click here for additional data file
Genes (61): AKAP5, WIF1, GKN2, SFTPA2, FAM216B, BPIFB1, SEC14L3, SERPINB4, SFTA2, AGER, SLC6A14, ROS1, MUC5B, LRRN4, IL36G, SERPINB11, TBX4, CAPSL, CCL20, ACOXL, CDHR4, GGTLC1, C6orf118, CSF2, C1orf87, CLDN18, BPIFA1, SLC34A2, CFAP144, SFTPC, SCGB3A1, CXCL17, PRX, CYP2F1, KRT4, SCGB1A1, SFTPA1, WNT3A, CFAP65, SNTN, CIBAR2, NPW, SCGB3A2, SERPINB3, LGALS7B, PGLYRP4, ANKRD66, CDHR3, NAPSA, NKX2-1, SERPINB13, SFTPB, MS4A15, C11orf16, SFTPD, KLK12, RTKN2, LGALS7, LDLRAD1, LAMP3, CHIA

Column: FEB4-6-774-s001.xlsx-Sheet3-Unnamed_1
Caption: Table S1. One thousand one hundred and forty‐six lung‐specifc genes of six data sets  Click here for additional data file
Genes (557): GYPA, GPR50, ATP6V1C2, CSF3, DAW1, LYPD5, FAM25C, ARHGAP40, GPR149, FGF4, PRB1, CXCL8, CFAP65, LYZ, ATP2C2, KRT76, PRH2, THEM5, IFNA21, EFCAB10, STK33, COL4A3, MUC7, ERICH2, TBX22, WFDC12, NKX2-8, PRG3, TMC5, DRC11, TMEM100, TMEM125, C16orf89, EGFL6, MS4A18, AQP5, CD164L2, WNT3A, AKAP5, MS4A15, XAGE2, SSTR4, TUBA4B, RNASE1, ALPG, C5, SMAD6, FREM3, AGR2, C21orf58, EREG, CLCA1, ACOXL, SLC6A4, DNALI1, BPIFB1, ARMH1, IGFBPL1, DSC1, ANKRD30B, GH1, OR14L1, HTR3C, NPY4R, RGS22, TECRL, CSTA, FAM124B, TRPM5, TEKT4, SCNN1A, DEFB4A, CFAP161, CCL20, ANKRD30A, PIWIL4, DEFB103A, KRT32, SERPINA9, LIPM, CHIA, PRB3, SPAG6, CALML5, WFDC8, STOML3, DNAH7, CYTIP, MAL2, DMBT1, SFTPA2, CCDC87, IFNA10, SCGB3A1, MESP1, JOSD2, CXCL2, C1orf116, CXCL6, BPIFA2, GKN2, NPW, CCDC121, TBX4, CALML3, SPAG16, KATNAL2, SFTA2, ADH7, ALOX12B, CFAP52, DEFA4, S100A11, DNAI3, THBD, ITGA8, TBX2, ACSM1, MS4A8, NCCRP1, OR5B12, OR2S2, HRNR, TTC34, NCKAP5, MAB21L4, PGLYRP3, PIERCE1, CCDC17, SNTN, VIPR1, SERPINB13, IFNA17, CXCR1, EPS8L1, OR6K3, ALDH1A1, TGM3, IFNA14, CXCL17, LDLRAD1, CYP2F1, TEKT5, SLC6A14, CFAP107, KLK8, CYP4B1, WFDC6, SERPINB10, TMEM45A, PHEX, UCMA, KLK5, WDR49, LGALS7, TSNAXIP1, PCDH15, SPIN2A, MUC16, HBD, EMP2, CST5, HBM, SPDEF, TMEM212, FOXF1, LCE3B, CASP14, CCDC78, DLEC1, ODAD2, DRC1, FABP5, DYDC2, SCGB3A2, CCDC190, SPRR3, FAM47C, AK9, DNAH6, CCN5, PTK7, CFAP100, LCA5L, EFHB, GGTLC1, ATP13A4, PSAPL1, LTB4R2, CAPSL, RETNLB, NHLRC4, MUC5B, CA1, KPRP, PRB2, CNGA3, C10orf53, MAK, CCDC89, WDR93, AHSP, LIAT1, KLK9, CERS3, CDX1, SCEL, MVP, MMP8, SERPINB4, ADAM2, DYNLRB2, DNAH12, SERPINB2, CA4, CFAP46, OTOP3, HORMAD2, HSD3B2, OLR1, ABCA12, KLK12, FAM47B, PLAC9, WIF1, IGF2BP1, SLCO4C1, KRT40, PI3, CLEC18A, DEFA3, PLA2G4D, ICAM4, UBXN10, CXCL3, SLCO1A2, DOK2, PLVAP, GMNC, COL13A1, MMP13, IFNA6, FHAD1, GRIFIN, TMC4, ATP12A, KLK11, DPY19L2, DYDC1, CDHR3, AGER, ABCA13, CD300E, NAPSA, ADGRF4, HYDIN, AK8, PRB4, GLP1R, IL17C, C1orf87, PLA2G1B, IL19, CSF2, PCOLCE2, SERPINB7, SCGB1C1, GPX2, MYO1A, CYP2B6, LRRC10, SERPINB3, BPIFA1, CXCL11, KRTAP13-1, CYP2A13, IL36G, IFNA16, SFTPC, KRT6A, ALAS2, AK7, HOATZ, BPIFB2, FAM25G, ADA, SCUBE2, S100A7A, IFNA4, ADAMTS8, SH2D7, CFC1B, FAM216B, ARHGAP18, CCDC60, LYZL1, SFTPD, DNAH2, CATSPERD, KCNK16, ANXA8, EPAS1, ZBBX, KRT13, ITPRID1, KRT73, C5orf46, MS4A13, ROS1, CIBAR2, C4BPA, SLC34A2, DMRT3, OR7A17, KIF6, FAM47A, S100A7, FMO3, HSD3B1, GPC3, TMEM54, TMPRSS11F, LAMP3, LRRIQ1, TTLL2, KRT19, KRT4, SEMA3E, RIBC2, POM121L2, TPPP3, PDPN, HCRT, COL6A6, PLA2G3, IRX1, CIMAP3, CEACAM6, HMX3, SERPINB12, SRGN, TEKT1, SERPINB11, LGI3, C12orf56, VPREB3, LOC105379561, KRT78, TREX2, IFNA2, SMR3B, IAPP, DRAM1, ANKRD66, GYPB, CFAP43, HOPX, RNASE3, NEK5, PGLYRP4, TACSTD2, GSDMC, RBP2, INMT, CIMIP1, FMO2, SLC38A5, DNAI1, POLR2J2, MUC5AC, SFTPB, C6orf118, ACER1, MYH6, TBXT, C8orf89, SDR16C5, PITX1, CFAP144, DEFB103B, CXCL1, TP73, HTR3E, FAM162B, S100G, KRT15, SEC14L4, HYAL4, RNASE2, TMPRSS11A, ACVRL1, GRAMD2A, CYP2C18, GLE1, MCEMP1, CCDC40, RIPPLY3, FCN3, VWA3A, SFTPA1, RNF17, NME9, IFNA5, UCN3, IFNA1, SPIN2B, SNRPE, CTSE, M1AP, ANXA8L1, IFNA8, DEFB129, SCGB1C2, CPA5, GALNT5, SLC39A2, LRRN4, GPHB5, PRX, GPRC5A, MYBPC3, ANKRD30BL, OTP, RSPH4A, TTC29, LY6G6C, OOEP, CFAP44, OAS1, LGALS7B, CYYR1, DNAAF6, OBP2A, DMC1, CCDC83, MAPK15, CCDC33, NKX6-3, SLC39A4, ACP7, HBB, CNFN, SPATA18, ANKRD33, EFCAB8, ARHGEF38, LIPH, GRP, CFC1, SH2D6, CPB2, SCNN1G, KPLCE, MMP10, SEC14L3, FGF3, TFAP2E, F7, LKAAEAR1, NDNF, CD177, SLC22A31, AMTN, AWAT2, RPS26, HBG1, CDHR4, SHISAL2A, CLEC18B, IFNA7, OBP2B, FAM25A, MEGF6, NKX2-1, CFAP74, LYPD2, AGTR2, MT4, ALPP, C11orf16, ACE, CCDC187, IFIT1B, DMKN, CLDN18, MOS, RPTN, DNAAF11, OR52N2, CFAP221, CLCA2, FRMPD2, SPEF2, FGFBP1, ZNF80, TULP1, DSG1, GZMB, WFDC2, TEKT2, CFAP54, C6orf58, OR9Q1, CXCR2, MBD3L1, ATG9B, APLN, CLEC18C, KLK13, PGC, DRGX, SLC28A3, ACER2, KLK10, IFNA13, S100A6, LYZL2, WDR38, FAIM, NOXO1, MS4A3, CFAP57, POF1B, SCGB1A1, SPAG17, DRC7, GOT1L1, CCDC110, MUCL3, DCSTAMP, GREP1, RTKN2, MYH8, SLCO2A1, CFAP91, CLDN17, GAS2L2, MUC1, FAM170B, ALOX15, MAP3K19, SPACA9, TMPRSS4, SLC26A9, LIPK, CFAP206, APOBEC4, CROCC2, COL6A5, MSLN, OR10AD1, LYNX1, OR1L3, STATH, WFDC5, PRR4, TCP11X2

Column: FEB4-6-774-s003.xlsx-Table_S3-Table_S3_32_lung_specific_genes_confirmed_by_190_lung_elevated_genes_of_Human_Protein_Atlas; FEB4-6-774-s003.xlsx-Table_S3-Unnamed_1
Caption: Table S3. Thirty‐two lung‐specific genes confirmed by 190 lung‐elevated genes of Human Protein Atlas  Click here for additional data file
Genes (31): ROS1, TBX4, CHIA, SFTPB, CLDN18, SCGB1A1, WIF1, CYP2F1, SLC6A14, SFTPD, LAMP3, BPIFA1, SCGB3A1, SCGB3A2, GGTLC1, SEC14L3, CSF2, LRRN4, CXCL17, SFTPA1, MS4A15, SFTPA2, SFTA2, SFTPC, NKX2-1, RTKN2, AGER, PRX, ACOXL, NAPSA, SLC34A2
